Source: Rummagene, which extracts columns of genes from supplementary tables. Genes are given as human symbols even where the study used another organism, and not in the table's order.

Genes (1062): KLK1, APBA2, KLF2, DGKG, VCAN, WDFY3, CXCL1, ZNF703, KLRF1, NCR3, ANXA5, CDCA3, BUB1, TMTC1, DAB2, PTPRM, UBE2R2, CLEC10A, ZDHHC19, RASSF4, PARD3B, ACSM3, ADAM12, HMGB1, SDC2, ENKUR, PGRMC1, TNFRSF21, CDK1, GRIP1, ADA2, IFI27, DNAJB1, RNLS, ADTRP, DOCK4, TOX2, PCNA, SAXO2, SH3RF1, NHSL1, NKG7, KIR2DL1, CDT1, PKIB, AREG, GLT1D1, UST, INSR, SH3BGRL3, PPP1R14A, MAML3, TIAM1, ORM1, ESAM, TTN, ZNF804A, RGCC, KIR3DL1, NCS1, IL17RA, NAALADL2, CD22, MB21D2, EOMES, CYP7B1, SLC25A39, PLEKHO1, KIR2DL4, PRLR, FKBP11, EMP3, CD3D, RORA, CENPE, SMC4, SLC1A7, RAB27B, DPYD, AURKB, CKS1B, IRF1, UBE2T, KCNK13, NELL2, RGL1, CCSER1, RASGRP3, LRRIQ1, PRSS23, A2M, FOS, MATK, PDE4B, ALAS2, TLR4, HLA-DRB1, CCR1, NCAPG2, KNL1, SVIL, CKS2, NPIPB6, RASAL2, ZNF438, HEMGN, CISH, CRIP2, TREML1, RRAD, CD247, LYAR, EXT1, MT2A, MELK, MYL6, CYP1B1, BLVRB, CD7, IFITM1, CFAP73, FANCC, RNF157, LRMDA, TNFAIP3, BNC2, COLQ, CDS1, NFIA, SHROOM3, TOP2A, ABCB1, RHOC, FCGRT, TRAT1, CD9, BTG1, TFEC, CD83, STK3, RHOB, ITM2A, NRP1, PCSK5, NIBAN3, CDKN1C, MSLN, CXCR4, CD79A, SCGB3A1, MPIG6B, PAM, FILIP1L, MPEG1, COL24A1, LY86, CDC42EP3, CLEC12A, ETV5, PRSS57, KCNE4, TNFSF10, BLNK, MX1, KLRD1, CLMN, HLA-DMB, RGS18, COL26A1, CEP55, CCIN, PDE7B, DUSP1, CXCL2, ATP8B4, SPIB, FCGR2A, KIFC1, DTL, LRP1, SERPINE1, SELP, SLC40A1, PLD4, CA3, TPX2, SLC22A15, NOVA1, ACVR2A, CAVIN2, RAC1, DNAJC5B, CENPM, MGAM, DKK2, FMN1, CR1, ACY3, SDK2, LILRB3, NOSIP, MCEMP1, INPP4B, RANBP1, FCHSD2, RNF24, RAB13, EDA, SAMD12, ABCC3, NCAPG, SYN3, KCNH8, B4GALNT2, GNB4, MT-ND4L, COCH, DAPP1, GTSE1, RAB3C, SESTD1, LARGE1, RGS7, SIRPB1, SBF2, GSTO1, NUF2, CARD11, MZB1, GZMH, FGR, CATSPER1, PPM1L, SLC2A5, PTGS2, MYC, PPARG, ZFAND5, UGCG, RBBP8, TYMP, SOX4, SHTN1, YWHAH, SERPINA1, IFITM3, RUSC2, IL32, PELI1, EPB41L3, TNFRSF4, LRRD1, PLXNB2, PIF1, RNF212B, ZFP36L1, RPS4Y1, CORO2B, DDIT4L, RAB32, VEPH1, HMMR, NEXN, CD302, C1orf21, LCN8, AGAP1, IDO1, RETREG1, ITGB2, INPP5A, STX7, PLCL1, HLA-C, JAZF1, NCR1, LCP1, CYSLTR1, MITF, HLA-DPB1, IL18RAP, FCAR, RAB11FIP1, FLT3, BFSP2, NFKBIA, PRICKLE1, CDK14, HS3ST3A1, CD93, STIL, PDGFA, JCHAIN, NEDD4L, CDCA5, GFI1B, BIRC5, KIFC3, SMIM24, INSL6, CDC42BPA, CCNE1, ZNF385A, ARHGAP6, LILRB4, FHIT, SSPN, MEIS1, DIAPH3, LAIR2, NEK2, AFF3, OXTR, CTSB, ITGB1, GABARAP, CPNE5, OSCAR, CCNB2, EPB41L2, PID1, NFE2, FOSB, MS4A1, ID3, PELI2, MAFB, GNS, CD68, GNG4, BCAS1, AGBL4, GPRC5B, TSHR, MS4A4A, KLRB1, KCNK1, HBA1, SLC14A1, C5AR2, LGALS9, JAM3, AUTS2, PBX1, KIF15, F2R, GINS2, CMC1, EGF, FBXO43, MMD, FCRLA, IFI30, MYL12A, IFI6, CCL3, AK5, NCALD, MND1, PCBP3, LAP3, IL2RA, CLSPN, PLCB1, MCM2, LYN, TLE1, ZNF521, DLGAP1, SWAP70, MICAL2, SAT1, CTTN, TBX21, PPP4R4, STARD13, RUNX2, ALDH1A1, THRB, VMP1, COXFA4L3, SRGAP1, KCNK10, B3GNT7, NID1, OLR1, CLU, CCR9, CD19, LTB, GMNN, OGFRL1, ITM2C, MBOAT2, GBP1, NRGN, SPRY1, EIF5AL1, LIMK2, FCN1, SLC11A1, S100P, SNCG, PDZK1IP1, KLF6, CCNB1, CLEC1B, LSP1, ZNF80, P2RY13, RPLP0, IER3, UBASH3B, ARHGAP15, PARM1, RNASE2, EPHB1, TTC28, NEIL1, IGF2BP2, ID1, GZMB, ILDR2, RNF144B, EPS8, CSGALNACT1, LRRK2, GNAQ, SLC22A31, PLPP5, MCTP1, PDE3B, CDCA8, ITGA2B, LCN2, IRF4, CALR, MS4A6A, THSD7A, KLRC4, BCL2, XKR4, NME1, SHCBP1, ST8SIA6, GUCY2C, HDAC9, RAD51AP1, CLEC4A, CHODL, MME, SELENOP, BLK, SOX5, TMEM163, HSP90B1, CD3E, VNN1, MYO1E, BIK, HLA-DQA2, LY6G6F, CCR6, ASPM, DERL3, RNASE6, TMTC2, MCTP2, S100B, FRMD3, PROC, MS4A3, KIRREL3, AURKA, MCL1, MEIKIN, LIMCH1, HBQ1, IL3RA, COTL1, CD96, PABPC1, VMO1, PLA2G4A, OSBP2, GPAT3, PPP2R2B, DLG2, MYO3B, RBP7, HNMT, PAWR, MLXIPL, CYP27A1, ISG15, CABP5, ABHD12B, SNX22, IFIT2, HLA-DRB5, MAP3K8, RHOBTB3, MED12L, SNED1, HVCN1, LYL1, ACTN1, KAZN, RALGPS2, PDLIM1, BANK1, C12orf75, ADK, PZP, CCR2, UBE2C, MSR1, ME1, CMTM8, RPLP1, SLC16A12, CEBPD, DACH1, JUND, RAB31, TGFBI, C19orf33, CYBB, NEBL, PLPP3, TKT, KANK1, GZMA, KCNQ5, LILRA4, RAD51, BIRC3, RGS2, KHDRBS2, CTSD, NCAM2, PHEX, SCIMP, P2RY14, ESR1, SPOCK3, NEGR1, DTNA, IL2RB, STPG2, GZMM, CD160, PTCRA, BRIP1, AKAP19, CCL4, DENND5A, GNG11, CHMP4C, FCRL5, PTK2, RCOR1, HPGD, STMN1, GLRA3, PTGDS, GADD45G, TEX9, JAML, SGK1, MT-ND6, STAT4, KLRK1, APLP2, TXNIP, PTGDR, SLC6A3, SCN9A, CTSW, SCN1B, CEP78, TAGLN2, GP9, MYO1F, KCNJ10, MERTK, GMPR, NOTCH2, PRDM5, MCM4, LGALS2, SCD5, TEX14, ALOX5AP, CENPW, CD300E, MYO1D, HBG2, TPD52, EGFL7, AIF1, PRELID1, MYL9, SASH1, FRY, SIPA1L3, ABCA1, FAAH2, IL7, CCR7, PYHIN1, TK1, ANXA3, GGA2, RRM2, OTOF, SNCA, GAPT, CUX2, HLA-DMA, TCF7, DUSP2, DOCK3, FCER2, CFD, CD38, STXBP2, E2F1, PPBP, TENT5C, PRKN, SLC44A1, RFX2, PRR16, BCL11B, AHNAK, GAB2, POLQ, ZEB2, PRF1, IFIT1, LDLRAD3, TNFAIP2, CENPF, ZC4H2, CNTNAP2, GNG3, PEAR1, MAGI2, CSF3R, BOK, IFNG, SYTL3, KIF23, WWOX, BTG2, ARL4C, MAGI3, MYBL1, HLA-DQB1, MYOM2, SLC2A3, ENHO, SH3BP4, PKHD1L1, ZFP36, BMP6, DPYSL2, CMTM5, LINGO2, TNFRSF18, L3MBTL4, ATP6V1A, NAPSA, SH3BP2, LDLRAD4, TTLL10, DAB1, DSCAML1, CCL5, LST1, C1orf162, SYNGR1, CXCL13, AP1S3, RBMS3, TMEM51, TSHZ2, PTGIR, MAP3K7CL, SELL, LPL, TUBB1, L1TD1, CNFN, CACNB4, BEX3, CTSH, ABCA9, PF4V1, CSTB, CENPA, DDIT4, NRXN1, CLIC2, KLRC1, CX3CR1, CDR2L, FGFBP2, CRIP1, PMAIP1, ZNRF3, IL1R2, CD52, CREG1, SIPA1L1, S100Z, ANK3, CXXC5, IL2RG, EBF1, NPIPA3, CENPP, CHI3L2, UTS2, SKA3, PLEKHG1, DENND5B, PCDH9, ADORA1, HSPD1, SMIM5, ETS1, DSCC1, ADGRB3, GASK1B, WWC2, EPSTI1, GNLY, CDC20, FAM20A, TOX, TPM2, MN1, DTHD1, GRN, KCNK6, SH3RF3, ADIRF, KRT86, MRC1, SYCP2L, SUB1, IER2, LYPD2, GZMK, GSTP1, LGALSL, MS4A7, TALDO1, CST7, IL7R, HLA-DPA1, AQP10, IL12RB2, SLC35F3, EPB41L4A, NCOR2, SEZ6L, ST18, DAAM1, FOLR3, SAMSN1, FMNL2, C1QB, RHEX, LRTM3, CMSS1, CD69, PTX3, TSPO, MT1H, PKIG, NT5C3A, STAT1, IFIT3, RPL5, SPX, ITGAM, SEPTIN5, SMIM22, EGR2, TROAP, POU2AF1, PVALB, ASCL2, CLDN5, TSC22D1, SH3PXD2B, UBE2E2, BCL7A, CD72, PLSCR1, AQP3, SPON2, MT1E, EEF1B2, CHST2, FANK1, PALD1, CD8B, BRI3, MGST1, HES4, SLCO3A1, PASK, CDCA7, CES1, ITSN1, TAFA2, CLEC2L, CLVS1, CD74, PTPRS, CD8A, CHN1, THBS1, MACC1, JSRP1, MGAT4C, MACROD2, EVL, PTMS, KIF4A, FRMD4B, DNMBP, TBC1D8, TPTE2, TF, LYZ, HBD, HIP1, CDKN1A, FCGR1A, PAX5, CAV2, PRKAR2B, RASGEF1B, FN1, CCL4L2, ISG20, SPI1, PTGER3, ST6GALNAC3, KLRC3, NLGN4X, PACRG, APBA1, EAF2, TNFRSF13C, TPRG1, RNASEK, PRKCE, PTPRCAP, CD37, VSIR, NTM, LY96, SCLT1, HELLS, ICAM1, PRKCA, ACP5, ADGRG1, HOPX, GLDC, AKAP6, MAF, RASGRF2, CALM1, SSR4, TIGIT, NPHS1, PATJ, EMP1, DNM3, TSPAN13, KLRG1, SYT1, BICC1, CD27, NCF1, S100A10, IMMP2L, IFI44L, IKZF2, ADGRA3, GALNT14, DRD4, FCRL6, ZNF683, CTLA4, HAVCR2, MS4A4E, WDFY4, MOB3B, AIM2, LILRA6, DLEU7, SPOCK1, CD163, CKB, ARID5B, TUBB, UHRF1, SNX9, DUT, ACRBP, SAMD4A, EFNA5, MT1G, NCAM1, SLC7A11, LMNA, PAPSS2, CDC25C, GAPDH, CA2, CKAP2L, ARMC7, C8G, CLIC3, C19orf38, HRK, CDKN3, KYNU, IL10, CEBPB, ASAH1, RGS10, ITGA9, BACH2, NUP214, MAP3K1, ALCAM, ADAM28, CDC6, C19orf84, GPR155, NCOA4, CENPU, KIF11, IRF7, MCC, APOO, TMEM40, FUT7, PRKCH, CPNE8, SAMD3, CD79B, RPS26, SLCO4A1, S100A11, DISC1, E2F2, ABLIM1, EGR1, MEF2C, ZBTB16, CLIP2, ANKS1B, GPM6A, SFTPB, SLC4A4, PSAP, ADAP2, SPARC, KIF26B, MT-ATP8, KIR2DL3, SMPD3, LGR4, TNFRSF17, PF4, CREB3L3, LAG3, CLEC7A, ZC3H12B, MAP1A, CRTAM, RASD1, OSBPL6, CCNA2, CPA6, OSBPL10, PLAC8, HBZ, GPC4, MAML2, JUNB, SIGLEC10, SMC2, APOC1, DHFR, SETBP1, EVI2A, SEL1L3, SGO1, TYRO3, CD4, SORCS3, RNASE1, C1QA, PDE4D, PDGFD, EPCAM, SEMA3A, KIR3DL2, P2RX5, LHFPL6, SLC2A9, ASGR1, FLVCR2, RGS1, PRG2, KCTD12, ZFP36L2, BEX1, ANTXR2, FRMPD3, DMD, CD3G, TMEM176B, TNFAIP6, RBFOX2, GIMAP7, CXCL10, HERC5, MTSS1, COL19A1, CXCL8, PPM1E, MAP7D2, NIBAN1, S1PR5, TKTL1, ZFAT, GPC6, SH2D2A, FCER1A, CAMK2D, QPCT, DENND1A, PRAM1, MT-ND1, KCNMA1, SDK1, CARMIL1, TCF7L2, ZNF106, SYTL5
Column: mmc3.xlsx-4-Classicalmonocy_vsSCs-Unnamed_1

Genes (1272): SCIMP, IL17RA, HACD1, CNFN, SH2D1B, CYP46A1, MZB1, CDKN3, DUSP6, CD68, DUSP1, C11orf96, PLPP3, FCRLA, CHMP4C, SH3RF1, ST8SIA1, SBF2, CCNE1, PPP1R14A, IFI27, BOK, JUN, LARGE1, CTSB, ADM, GRIK4, TPD52, NTNG1, RASGRF2, PKIB, SAMD4A, AK5, LGALS9, RUFY1, PAX5, SULF2, LTA4H, TSPAN13, RFX2, ASCL2, HLA-DQB1, DOK3, GLCCI1, DLGAP1, ANXA5, UBE2J1, WDFY3, FKBP11, KIF13A, ELAVL4, S100Z, LMNA, SELL, PPM1F, CD9, IL1B, MYOF, COBLL1, SESN3, SCD5, RILPL2, IL6R, RNF130, CSTA, ARRB1, ABTB2, UBASH3B, ARMH1, SORBS2, NCS1, EMID1, SLCO4A1, MPP1, MKI67, FYB1, JDP2, MCL1, RNF157, TM4SF19, CCNA2, SLC31A2, RGS13, ALOX5, HLA-DPA1, NAIP, RTN3, GPR155, C5AR1, CARMIL1, HLA-DMA, RNASE2, AIF1, ADAM28, KLRB1, SH2B3, NAAA, SIPA1L1, MAD2L1, PCDHGB6, RASD1, NRP1, OSBPL6, CDCA8, KRT1, JSRP1, PRELID1, E2F5, RPL22L1, TGFBI, IRS2, STX7, SAT1, MCEMP1, CHN1, IKZF2, CACNB4, ARID5B, JADE3, CAVIN2, PAK1, PKMYT1, TYMP, BFSP2, LILRB1, E2F1, LIMK2, P2RY14, ACER3, ANKRD7, SNCA, CENPP, FGL2, CD72, OGFRL1, SLC40A1, MCM4, ADAM23, CMTM8, SLC1A7, ROR1, ENKUR, SLC44A1, EREG, SPTLC2, CD7, CAPG, VSIR, GNB4, GINS2, ORC6, B3GNT7, NEFL, MICAL2, AHNAK, GAPT, LDLRAD4, ANKS1B, GNG7, RUSC2, BNC2, MACC1, EPSTI1, NPHS1, PBK, CHODL, IGFBP7, HLA-DRB5, CLEC1B, S100A11, PCLAF, TMTC2, ZFAT, SPON2, STAT4, FOXP1, GRN, SASH1, MAP3K20, SLC22A15, PLAAT2, TTLL10, C1orf54, ACSM3, DLG2, C8G, ABCC3, TNFRSF1B, CD300E, NR4A2, LCP1, PELI1, MPIG6B, MBNL1, PPBP, PPM1E, TNFRSF13C, FOXD1, CDCA2, CARD16, CD27, PRSS57, LRRIQ1, TREML1, CTSZ, EIF5AL1, PRG2, ATP8B4, SYCP2L, MPEG1, TNFSF10, KHDRBS2, HMGB2, GBP1, TBC1D9, BCL7A, SELP, TPTE2, SULT1A1, ASAP1, ARPC1B, ACTN1, CXXC5, ST3GAL6, MAFB, PTK2, ITSN1, CKB, AURKA, FOSB, KIF26A, HMOX1, GPC6, TXK, TIMD4, CDCA7, PZP, KIRREL3, MSR1, CAMK1, CLIC3, GPRC5D, BCL6, ZNF385A, P2RX1, TNFRSF4, ADGRA3, CD160, MAP3K7CL, CHST2, FCRL5, NCF1, CHST15, ITGAX, SERPINC1, SMC6, NEIL1, FCN1, MED12L, LRRK2, BICC1, TPRG1, KCTD12, TSHZ2, APOO, GPR183, FAM110C, PAPSS2, PLXNA4, TUBA1A, C9orf57, KLRF1, CDKN1C, RNF212B, CPPED1, LRP1, ID1, ICAM1, NCR3, APOBEC3A, TBL1X, CCR6, NEXN, CSTB, LGALS3, RBM47, SKA3, CD79B, HBD, CLDN4, BAZ2B, PRKCH, PEG10, SNED1, TIGIT, NEFM, RP1L1, MCM7, NOVA1, NYAP2, AQP9, NID1, PLA2G4A, PRSS23, SCGB3A1, CD93, CENPU, CADM1, STARD13, SYTL3, ORM1, RGS2, ZNF804A, TIAM1, CENPW, POU4F1, LILRB3, BATF3, RANBP17, CD28, DGKG, CPED1, TLE1, KLHL14, GNLY, TNFAIP3, ABCB1, PBX1, SERPINE1, TMEM178B, CD83, PLBD1, MYO1F, VSTM2B, CDCA3, C9orf72, OTOF, LRMDA, C19orf84, SLC4A4, ZMIZ1, SEC14L3, MCM10, FCRL2, SYTL5, VMO1, SYT16, PLPP5, CD19, SLC11A1, LMO2, RAD51, KLRC2, AGAP1, SOX5, APMAP, CLEC12A, TYMS, CENPE, TOX, C12orf75, CACNA2D3, MS4A7, GMPR, NFKBIA, AQP3, TNFAIP2, S1PR5, XCL2, PLEKHO1, SLC4A10, CYP27A1, CUX2, CD14, CORO1C, TP63, CCR7, RAB31, C5AR2, LRRD1, EPB41L2, CLMN, TRIB1, IRF7, TMEM156, FMN1, SMC4, HDC, CCDC88A, ANK2, KANK1, TNFAIP6, CD8B, KCNH8, EMILIN2, ARHGAP42, MT1E, ARPC2, PDE3A, ALDH2, BIRC3, NAALADL2, ZEB2, HMGA1, AKAP19, FRMD3, SPINK2, NFATC1, SMIM5, AREG, CDHR4, RNASET2, NME1, FHIT, RETN, GASK1B, IFITM3, VNN1, ARL4C, ADA2, ZFHX3, CMC1, HERC5, FAM131C, CLEC4E, EXT1, HSPD1, MCTP2, ASGR1, E2F2, ITGB1, TPPP3, STEAP4, DISC1, GTSE1, SLC2A3, MT2A, TMEM40, MAML2, FMNL2, RTN1, SAA1, GEN1, CCL5, FGD2, ACP5, ACOT6, L3MBTL4, TCL1A, RPS4Y1, CEBPD, BACH1, RORA, GP9, NFE2, SPRED1, CTNND1, RASSF2, SLC13A4, LYZ, FCER1G, UTS2, CKAP2L, NUF2, BST1, IL17C, RORB, OXTR, WDR93, GZMK, NCALD, TUBB1, NHSL1, CREG1, KIF14, CPVL, SAMD3, EMP1, ZNRF3, MYADM, HLA-DMB, PCSK1N, LCN8, E2F8, EVL, JUND, RUBCNL, GCA, CDK14, RGL1, CMSS1, CATSPERQ, SMPD3, HLA-DQA2, CRIP2, UBE2D1, MYC, BLK, TENT5C, SETBP1, HLA-DOB, SEMA3G, ZFP36, MS4A1, SHTN1, XKR4, ADAM12, CD300LF, CHI3L2, APLP2, LRRN2, CNRIP1, RAB32, CRISPLD2, ATF5, RGS18, ATP6V1A, LAP3, RNF24, HERPUD1, BTG2, ZFAND5, CRTAM, COTL1, SNX30, KIR3DL1, FLVCR2, ANKRD9, CCR10, MYO1E, MYO1D, TRIM58, MTSS1, AKR1C3, CDK1, ZP3, PTGDR, TKT, AP1S3, ASPM, DOCK4, KIF21A, ZNF331, KDM1B, COL6A2, EFNA5, RAC1, PARM1, RNF144B, KIR2DL1, GCM1, CD163, CD36, MS4A4E, DUSP2, CD4, COLQ, DDIT4L, MATK, PAWR, RTKN2, NUMB, MBOAT7, FANCC, C19orf33, BCL11B, GRK3, RXRA, DPYD, RALGPS2, F2R, SIRPA, PYGL, DUOXA1, HIF1A, ANXA2, ITGA2B, SOCS3, HES7, ACRBP, CD74, SUB1, RNASEK, AOAH, IFIT2, HMGN2, HBA1, SHROOM3, RASGRP3, KLRC1, HEY2, EPB41L4A, LYL1, SPOCK1, TAFA2, RNLS, ARMC7, SNX9, SNX10, AIRE, PTPRE, TNFRSF13B, ITGAM, KLRD1, PVALB, SIGLEC10, QKI, KIFC3, CDC42EP3, SUGCT, NMUR1, IL17RB, ZBTB16, RUNX2, CLU, SLC35F3, VCAN, SH2D2A, ZNF106, CLIC1, GAS7, IL3RA, SEMA5A, CCL4L2, NOTCH2, G0S2, AURKB, FGFBP2, MRLN, PPM1L, CLSPN, BUB1B, MT-ND5, NCAPG2, EDA, P2RY13, PHEX, NLRP3, KCNK7, NACC2, HLA-DQA1, PDLIM1, FCRL1, DSCAML1, CAV1, TALDO1, PRKAR2B, ABLIM1, NEXMIF, NT5C3A, MAGI3, STMN1, MS4A4A, TMEM176B, ASAH1, JAML, MNDA, ADGRG1, TUBA1B, RAB13, PDE4B, TOP2A, MX1, PKHD1L1, ZNF703, DDIT4, FCGR2A, SWAP70, TYROBP, RGS7, MEIS1, NPC2, STXBP2, PKIG, SDK1, CATSPER1, DENND5B, LACTB, ESAM, NELL2, CFD, EPS8, BCL2, KLF4, KIF2C, IL26, ZNF80, PIF1, BEX3, SESTD1, CD22, TMEM74B, EPHB6, ATP11A, LILRA5, SLC24A3, DAAM1, LGALSL, IFIT1, MAGI2, PECAM1, SVIL, C1orf162, SNTG2, MND1, POLQ, PLAUR, BMP6, RETREG1, CSNK2A3, PTPN3, COL19A1, PCDH9, KIF11, SLC4A1, CTBP2, FOS, RAB3C, PTPRCAP, PCDHGA7, RHOXF1, IGSF6, SDK2, MSANTD1, PCBP3, CCR1, CARD11, DOCK5, HPGD, FAM20A, GAB2, SERINC5, IL12RB2, NFKBIZ, EVI2A, EAF2, DST, CYFIP1, PTPN13, MAML3, STX11, MED13L, PCDHB9, AP1S2, CD69, RCOR1, FAAH2, SIPA1L3, FCGR1A, UGCG, IRF8, CCDC50, IFNG, LDB2, XCL1, NEGR1, MYOM2, TXN, F5, CLEC7A, KYNU, GSTP1, TFEC, TNFSF13B, LPCAT2, PLSCR1, CA2, PIP5K1B, TMEM170B, SAMSN1, ERVMER34-1, APBA1, TLR2, MAP2, YES1, PTMS, MEF2C, DOCK3, HLA-DRA, DSCC1, ARHGAP26, CCNG2, KCNK6, PPP1R14B, GSTO1, TCF7, COL24A1, HLA-DRB1, PRAM1, SAXO2, MBOAT2, STIL, VEPH1, ARHGEF40, RAD51AP1, PLEKHG1, GRIP1, FCGRT, SGMS2, NCOR2, IL18RAP, LDHA, KLF10, EBF1, PPA1, DPYSL2, HJURP, CDC42BPA, PGD, CACNA1B, NAMPT, DAPP1, PARD3B, NRXN1, SORCS3, ERVW-1, RRM2, CUX1, TKTL1, NR4A1, NOSIP, ABCA6, CISH, PDGFD, ISG15, LRRC25, MAF, NPW, AGFG1, C1QC, GALNTL6, SNX8, ICOS, CSF1R, CDT1, RBBP8, ZFP36L1, ANPEP, UBE2E2, HRH2, PAX2, BIRC5, PID1, NCR1, LSP1, LILRB4, TCF7L2, MYO3B, PTPRR, MAP3K1, DNAH8, SLC29A4, SAMHD1, C19orf38, FCHSD2, TCF4, CKS2, PTPRS, PRDX1, RBMS3, POU2F2, RASL11B, YWHAH, BRI3, PF4V1, DTNA, FLT3, MAP7D2, PTTG1, PTAFR, FUT7, CD37, PTPRG, SPC24, CTTN, EPB41L3, LRP12, AHR, SECTM1, SCLT1, ITM2A, PYHIN1, CXCR6, MGAT4C, ADAMTS17, KIR3DL2, NCOA3, CLDN5, PPARG, PTGER3, RPS20, SRGAP1, FGR, PLXDC2, LGALS1, NRIP1, CDKN1A, ARHGAP15, DTL, RANBP1, LYAR, SHCBP1, GABARAP, CLIP2, TUBB4B, MEIKIN, MEGF9, CR1, SKA1, SYNGR1, FRMPD3, TBX1, TTYH3, AGBL4, CSGALNACT1, ZYX, ADGRE2, GMNN, KCNJ10, ADK, WNT3, CD40, GNS, CLEC4A, CKS1B, KLRC3, KCNQ5, TBX21, CES1, KIF26B, SMOC2, RASSF4, COL26A1, CNTNAP2, GNG11, CALHM6, JCHAIN, IL10, CTSD, SLC24A4, FXYD2, HVCN1, ATP2B1, MMD, OLFM1, DAB1, PRDM16, GNGT1, RBM20, HMGB1, HSP90B1, EVI5, SLC6A13, S100A8, INSR, IRF4, NAP1L1, DLEU7, ARHGAP6, LAG3, MAL, NRGN, SAMD12, WDFY2, DPH6, S100A9, ESM1, STAT1, CD247, KLRC4, GZMM, MCM2, GADD45G, CPM, EPHB1, CALR, PLXNB2, THBS1, HBZ, FN1, IFIT3, RPL23, MCTP1, ADGRB3, THRB, PHACTR2, PGRMC1, CYSLTR1, GLDC, PCSK5, MAPKAPK3, CPA5, FNIP2, IRAK3, GPAT3, OSBPL10, ARHGEF28, HCK, NUP214, UBE2S, ZWINT, FKBP1A, SPI1, ZNF683, CCL4, BRIP1, OSBP2, SH3PXD2B, PPP1R36, NIBAN1, L1TD1, HSPA5, PLEK, GPM6A, CCL3, RASGEF1B, PSTPIP2, BACH2, MT-ATP6, CFP, IL2RB, IFI30, NIBAN3, TSHR, CDC6, TROAP, SDC2, UBE2T, EHD2, NRG1, RIN2, WWC2, ADTRP, PSAP, CTLA4, CXCL3, PADI4, RHOC, HMMR, THEMIS, ADGRG3, ADAP2, EOMES, WDFY4, SYNM, PTCRA, DRD3, PMAIP1, DYTN, LRP1B, IFI6, MERTK, HIPK4, COXFA4L3, CD55, RBFOX3, SPECC1, KIR2DL4, HBQ1, HEMGN, PAG1, PTGDS, PCNA, PRICKLE1, ID3, BCL11A, ENHO, CRTAP, SMC2, MME, ERICH3, PLD4, DERL3, OSCAR, SH3BP2, SORT1, CCNB2, NTM, CENPM, TUBB, LILRB2, RBFOX2, LAYN, PHACTR1, GADD45B, LST1, MXD1, SERPINF1, BANK1, FCRL3, RGS10, HIP1, UBE2C, SLC8A1, FABP5, CXCR3, FILIP1L, PLAC8, APP, DACH1, CEBPB, CLVS1, KIR2DL3, IFNGR2, PPP4R4, CXCL8, MELK, RCAN3, NPIPA3, ABCA1, KCNE4, PASK, CEP78, MYO1B, IL2RA, PRKCE, DUSP4, CST3, FNDC5, GLRA3, ITGB2, DHFR, BID, GLT1D1, YBX3, SPRY1, LYST, S100B, CRX, CEP55, DNAJB1, SGK1, PLAGL1, ETS2, CD86, KLRG1, SPEF1, KNL1, SEZ6L, MEF2A, TLL2, INPP4B, CD79A, SLC25A39, FCRL6, SLC25A37, KCNK13, CYBB, ANTXR2, TIMP1, LEF1, SMCO4, GLUL, KIF4A, SOX4, LYPD6B, CSF3R, ADGRE1, LY86, HMGB3, CTSS, CENPA, CD34, CD96, PF4, FOLR3, TLR4, LDLRAD3, CCR9, IRF1, IGF2BP2, ROR2, BACE2, TRAT1, DSE, PALD1, MOB3B, SLC7A11, PYCARD, FKBP5, FGD4, LGALS2, FBP1, GRM4, MYBL1, CD70, S100A12, DUT, MCC, FPR1, SLC25A5, BCAS1, PKM, TSPO, BLVRB, DAB2, LIMS1, ZC4H2, KLRK1, SLC7A7, SH3RF2, IL13RA1, MGLL, NCOA4, FGD1, ZNF438, CCBE1, RGCC, HOPX, CAMK4, IER3, TRPA1, CCSER1, MRC1, C1QA, LRTM3, NRCAM, FGF18, NCAM1, FOXP3, CDA, OLR1, ALAS2, VAMP5, IER2, SEC11C, ATF3, RBP7, RNASE6, CREB5, ISG20, PDE3B, SMOX, FGFR2, LINGO2, EGR1, LRRC4C, HLA-DPB1, FRMD4B, RHOB, ITM2C, ANKRD30B, BCL2A1, DMXL2, ITGA9, INPP5A, STRBP, NCAPG, DNM3, GAB1, SPX, QPCT, ARID3A, LILRA1, ALOX5AP, GIMAP7, MS4A6A, CHAD, KAZN, PDE7B, LRRFIP1, TTN, ETS1, CKAP4, PPP1R15A, P2RX5, SLCO4C1, GPBAR1, SGO1, GADD45A, RHOBTB3, C8orf89
Column: mmc3.xlsx-5-TemTrmcytotoxic_vsNotSCs-Unnamed_1

Genes (1153): RGS1, CALHM6, ADK, RAMP1, TBC1D9, DSCAML1, HSP90B1, SNTG2, TLR4, GNB4, SLC43A2, ANTXR2, CLDN5, SORBS2, PKIB, ZFHX3, CD55, EOMES, GCA, EVI5, AIRE, IRF4, CD302, MAP3K1, SBF2, RNLS, C9orf72, MCTP1, TLR2, CCR6, SRGAP1, ST3GAL6, GZMM, CRIP2, JAML, MYC, GABARAP, CD72, HIPK4, PEG10, RNF212B, RPS29, ZNF331, SPARC, VEPH1, PTGDR, CYFIP1, PRKN, ASAH1, ZC3H12B, TEX14, DAAM1, LINGO2, TNFSF10, SPOCK1, RGS18, CARD11, EPB41L3, CLEC4E, CKB, ANK2, PTPRR, ORM1, S100A8, ATP2B1, MT2A, LY86, CXCL3, GSTP1, MBOAT7, YES1, ADAP2, CD36, PTTG1, LRRIQ1, NPM1, DPYSL2, CREB5, HMMR, LYZ, OSBPL6, ETV6, OLFM1, BICC1, HES4, ANKRD7, ADTRP, SIPA1L3, RAD51, TIGIT, HMGB1, LRP1, CHMP4C, GRM4, NT5C3A, CDC6, CD38, SPEF1, SGCD, BCL2, LPCAT2, PLD4, PLAUR, ANXA5, GLDC, TREML1, FN1, EFHD2, SLC8A1, CENPE, PALD1, DDIT4L, RBPJ, THBS1, FKBP1A, AP1S2, CXCR3, TENT5C, CD79B, CTSW, BCL7A, GTSE1, CENPM, CCDC50, ANKS1B, MERTK, CRX, TCL1A, PKMYT1, RAD51AP1, FCGR3A, IL6R, SERPINF1, HEY2, LTB, PAX2, THEMIS, C12orf75, RBFOX3, NRGN, KAZN, TIAM1, SH3BP2, ABCA1, MED13L, GAB2, NCR3, LILRB4, MX1, CAVIN2, CD40, GLUL, ABCC3, NAMPT, IGFBP7, NR4A2, TCF7L2, SEC14L3, DIAPH2, S1PR5, ZP3, IER2, IRF8, KLRB1, PCDHGA7, HLA-DRB1, SDK2, FCHSD2, NPHS1, ENHO, DISC1, PTPRM, CEBPD, HCST, GBP1, FNIP2, ARHGAP42, AHR, MYO1B, PELI2, CISH, TRAT1, PSTPIP2, CRTAP, KLRK1, PLCL1, IMMP2L, SEMA3A, CLEC1B, RBMS3, SORCS3, AGFG1, SOCS3, INSL6, C9orf57, ETS1, YBX1, ITGA9, ZNF703, PPM1E, NPIPA3, EVI2A, CXCR6, CYBB, KLRD1, ATP8B4, CR1, L3MBTL4, SAXO2, TOX, STIL, GAPT, FGFBP2, ISG20, CLIC2, BLK, STARD13, APP, TALDO1, PPARG, OGFRL1, HLA-DOB, SLC35F3, ESR1, SLCO4A1, TAFA2, ESAM, S100A11, FAAH2, E2F5, GRK3, SARAF, IL7, GP9, PRSS57, CD99, LRRC25, SNCA, ACSM3, OSBP2, JDP2, ARL4C, MCM4, CPVL, NEFM, TM4SF19, UGCG, TNIP3, EAF2, LDHB, CDC42EP3, UBASH3B, KIR2DL4, PLAC8, PLXNB2, SAMD12, CAPG, RHOXF1, ITGA2B, MATK, OLR1, DLEU7, CD9, SLC25A37, PTPRS, CDS1, COL26A1, CDC42BPA, TMEM178B, SEMA3G, ARID3A, NRP1, FOLR3, CCR9, ZSWIM6, TSHR, KIF2C, MS4A4E, TPX2, DDIT4, ARPC1B, PRICKLE1, RIN2, CD300LF, SMC4, ZC4H2, CSTB, IL18RAP, PLXNC1, LRRK2, NLRP3, BANK1, CAMK2D, NRXN1, KCNH8, CPA6, HMGB2, GEN1, ABTB2, NCR1, C5AR2, PTGDS, PLA2G4A, JAZF1, SULF2, NTNG1, BUB1B, SASH1, CD27, CST3, F5, MCM10, TUBB, ARPC2, MMD, TSPAN13, DAPP1, TRPA1, CLEC12A, SPRED1, RP1L1, TET2, C19orf38, NCAM2, DLGAP1, FGD4, LILRB1, SPINK2, GPBAR1, SH2D2A, MME, CLDN4, IL2RG, PRSS23, SUGCT, ZWINT, DHFR, NCS1, ROR1, DSE, FANCC, NIBAN3, ATG7, HLA-DRB5, LCP1, SYTL5, TYMP, NCAM1, PTAFR, STX11, PAWR, RGCC, PF4, NEXMIF, TBC1D8, EMILIN2, MS4A1, QKI, TYROBP, CST7, TLE1, CHN1, S100P, SLC40A1, CXCL8, RAC1, EPHB6, SCIMP, PLXNA4, CUX1, PHACTR2, ANKRD30B, PRKCH, PHACTR1, SYT16, ZYX, FHIT, MRLN, ABLIM1, BACH2, IFI44L, ZNF80, CDA, FAM20A, NEIL1, ADGRB3, OSBPL10, DERL3, KCNQ5, TUBB1, C8G, FCGR2A, CEP112, PAPSS2, ARHGAP24, PIF1, SCN1B, CFD, BIRC3, KLRC3, RBM20, TCF4, LGALS1, JARID2, GNGT1, MYO3B, COCH, DLGAP5, SLC13A4, SWAP70, TP63, RASGRF2, KIFC3, C11orf96, RUNX2, CENPU, GPC6, ARMC7, ESCO2, SYT1, JAM3, GNAQ, NEFL, UHRF1, DNM3, PRDX1, PCNA, CCSER1, CEP55, SLC24A3, TNFAIP2, SLCO3A1, DOCK4, VAMP5, NID1, ATF5, PDE4D, ADAM28, NFKBIZ, CCNB2, SIGLEC7, FCER1G, RAB11FIP1, CCL5, BASP1, CHST2, IRF7, PRKCA, SLC4A1, PAG1, GPM6A, GAB1, SIPA1L1, SAMD4A, CLSPN, LRP1B, UBE2R2, EXT1, PCDH9, FMNL2, GNG7, NELL2, DRD3, TIMP1, NME1, MAML3, NCF2, GSTO1, MBNL1, ACTG1, SPOCK3, PACSIN1, BACE2, PLAAT2, ITGB2, PPP2R2B, RTN1, MPEG1, CERS6, P2RY14, TNFSF13B, IFITM2, NPW, CDT1, P2RX1, HLA-DQB1, SERPINC1, COLQ, C1orf162, FGD2, KANK1, HAVCR2, IKZF2, SH2B3, FGL2, AFF3, MELK, MAP3K8, DAB1, ORC6, TSPO, RASSF2, MSR1, GREM2, FKBP5, PKHD1L1, NOSIP, TTLL10, ADGRA3, SYCP2L, NFIA, DUOXA1, CCR10, POU4F1, GPAT3, MZB1, HBA1, CDHR4, FXYD2, ARHGAP6, CTLA4, LRRC4C, GMPR, SERPINE1, APBA2, CD300E, MYO1D, CTTN, CDCA2, DMXL2, BLNK, DSCC1, TEX48, MAF, RNASE6, CCNE1, ADAM19, PIP5K1B, ERICH3, MRC1, MKI67, PRDM16, CLNK, SLC4A10, ALDH2, PRELID1, CCDC88A, SLC25A39, DGKG, CSF3R, SKA1, SULT1A1, ASGR1, AURKB, EHD2, JADE3, IFITM3, UBE2T, CDCA7, PBK, C19orf84, CLU, CTSB, RANBP1, SLC1A7, KCNK13, CPPED1, CX3CR1, CYP46A1, IFI6, RRM2, ADAM23, ZNF438, EVL, SHTN1, KLF10, PTGER3, TPTE2, EMP3, VCAN, PRG2, CTSH, GRIP1, EREG, TRIB1, KNL1, CD14, ZFP36L2, CEP78, FPR1, STX7, ALCAM, CMC1, SNX9, GGA2, EPB41L4A, KCNK6, TBXAS1, CACNB4, ITM2C, MAD2L1, GLCCI1, SMOC2, STMN1, DENND5A, ADGRG1, DST, CYSLTR1, CACNA1B, KLRC2, GRN, TNFAIP3, NTM, PKM, HIF1A, COL19A1, PTPRG, UST, EDA, SIGLEC10, FNDC5, NIBAN1, AKR1C3, CD3D, TMTC2, SORT1, GMNN, MYL9, ILDR2, S100A12, APBA1, FYB1, WDFY2, CD3E, WWOX, GLRA3, MCTP2, ADGRE2, LILRA5, SLC11A1, TAFA1, NCF1, FGF18, E2F1, RAB32, PYCARD, PCSK5, KIF26A, PDE3A, SHROOM3, RCOR1, IL2RB, FAM110C, ITSN1, MT-ND4L, TOX2, SDC2, GIMAP7, RNASET2, IFI27, BMP6, KCNE4, DNMBP, CARD16, HDAC9, ST8SIA6, LDLRAD3, G0S2, XCL1, JCHAIN, E2F8, PPP1R14B, THRB, ACER3, PZP, GALNTL6, HMGN2, PTK2, LILRB2, CLMN, HLA-DQA2, PARD3B, RGS7, GADD45G, FUT7, ADAMTS17, CCL3, PCLAF, SDK1, SPI1, GZMA, HLA-DPB1, IFIT1, TCF7, SESTD1, NCOA4, LCN8, NAALADL2, SLC24A4, TYMS, MAP3K7CL, SPRY1, PTPN13, BCL11A, CACNA2D3, LST1, SMCO4, ALOX5AP, SLC25A5, SNX22, FGR, PDE3B, ABCA6, LIMK2, MND1, WDFY3, KIF13A, HJURP, ZFAT, RPS4Y1, SYTL2, KLHL4, A2M, ARHGEF28, CLIC1, SERPINA1, DYTN, TRPS1, CD160, SMC6, CD83, CRIP1, TXNIP, ITGB1, CMTM8, SH2D1B, CKS1B, CMIP, CRISPLD2, HERC5, CHODL, ENTPD1, C1QC, STXBP2, RASD1, SAA1, MGLL, CPM, RBM47, MT1E, HEMGN, LAIR2, SERINC5, RCAN3, BOK, LYL1, ESM1, CD79A, IFITM1, DOK3, CMSS1, CAMK4, ZMIZ1, SMOX, CLVS1, IFNG, PLEKHO1, CD22, AKAP19, CTSS, FAM131C, MEIS1, CXXC5, MAP2, BCAS1, IER3, MAML2, PDE4B, KIR3DL2, CATSPERQ, KYNU, ITM2A, AGAP1, FOSB, NHSL1, ERVMER34-1, E2F2, PMAIP1, PPP1R36, CPA5, HIP1, AKAP6, HRH2, ZNF804A, CPNE8, TNFAIP6, TTC28, PDGFD, BIK, RASL11B, TRIM58, CD37, DENND5B, TMEM176B, IFNGR2, PPM1F, MOB3B, UBE2S, CORO1C, C12orf57, CD8A, GLT1D1, TFEC, DAPK1, PSAP, ZNRF3, MAPKAPK3, GAS7, DLG2, RUBCNL, RTKN2, HMGB3, FCRL5, PPBP, IFI30, DTHD1, CPED1, EFNA5, TGFBI, HLA-DMB, CSNK2A3, CADM1, RETN, PLAGL1, RPS26, LRRN2, MAGI3, ENKUR, MACC1, DENND1A, ST8SIA1, CARMIL1, PHEX, LAG3, TBL1X, CENPF, ID3, RBBP8, PLCB1, SKA3, GRIK4, MNDA, RHOC, ACP5, MYOM2, LACTB, PCBP3, GCM1, VSTM2B, SMC2, NUP214, EMP1, L1TD1, LDLRAD4, NUF2, TSHZ2, ABCB9, MYL12A, HLA-DMA, ASAP1, RAC2, CD74, TREM1, SCGB3A1, TROAP, INPP5A, VSIR, ADGRG3, FOXP3, MSANTD1, MS4A4A, PRKCE, HLA-DRA, GNS, TMEM163, SCLT1, AREG, TBX1, SH3PXD2B, TMEM156, KCTD12, NR4A1, FBP1, ST6GALNAC3, BUB1, AUTS2, GZMK, CD93, DOCK3, MMRN2, LYN, SLC29A4, PLPP5, MAP3K20, LTA4H, OSCAR, BACH1, RHOBTB3, IL17RB, NCOR2, ATF3, CSGALNACT1, AQP3, CDCA3, ID1, PTPRE, LRP12, NRG1, CDKN3, CCL4, GPRC5D, KIF4A, NOVA1, FCRL1, C8orf89, PRAG1, MCM2, CENPP, JAK2, GNLY, ROR2, MEF2C, BFSP2, ANO6, BTG1, SYNGR1, SETBP1, PBX1, ELAVL4, ANK3, OTOF, TK1, MICAL2, LGR4, FRMPD3, CLIP2, ADM, VIM, KLHL14, ETS2, LMNA, COXFA4L3, KHDRBS2, PLPP3, NCALD, CD33, CDK14, MAP1A, DPH6, TIMP2, KIF11, CTNND1, LRTM3, RGS2, PDE7B, DUT, PADI4, DACH1, TSC22D1, CD7, NEGR1, AHNAK, QPCT, FNDC3B, ICOS, NRIP1, COTL1, LARGE1, SGO1, POU2F2, NAPSA, BATF3, GNG11, INSR, DOCK5, IL17C, UBE2J1, KIF21A, SLC22A15, PABPC1, PILRA, UBE2C, TENT5A, RAB27B, CNRIP1, JUNB, SNX8, CTBP2, ITGAM, MCC, AOAH, RUFY1, IL10, C19orf33, RALGPS2, MB21D2, SMPD3, PF4V1, PLEKHG1, RAB3C, FLT3, KIR2DL1, IL3RA, FCRL6, FILIP1L, RORB, GPR183, EPS8, CCNA2, MYO1E, KLRG1, ANPEP, PRF1, RASGRP3, PLBD1, CTSZ, ME1, HINT1, CENPA, TKTL1, DEPDC1B, AGBL4, CNTNAP2, NAP1L1, AIF1, EMID1, CALM1, TUBA1B, MCEMP1, SLC4A4, CYP27A1, ZFP36L1, SPX, RPL22L1, PYGL, APOBEC3A, FCGRT, BNC2, CES1, EIF5AL1, CD8B, P2RY13, EEF1B2, SPC24, LSP1, SH3RF3, PATJ, FRY, PDLIM1, TTN, SYNM, STK3, MPIG6B, TMEM176A, LILRA1, SSR4, ASPM, CREG1, YWHAH, PLEK, SECTM1, ANXA2, BST1, SELP, FRMD4B, GINS2, IRAK3, DTNA, TXN, HES7, SIRPA, BID, COL6A2, RXRA, STRBP, PPM1L, CUX2, NCAPG2, MAP7D2, UTS2, LGALSL, CCL4L2, TOP2A, BCL2A1, KLRF1, RUSC2, CD86, ATP11A, AQP9, MGST1, MYO1F, ACVR2A, CDKN1A, ZNF683, ARPC3, S100B, IL12RB2, PAM, XCL2, PARM1, WNT3, HLA-DPA1, SLC14A1, CLIC3, HOPX, CCBE1, JSRP1, PCSK1N, LYPD6B, SLC6A13, ACSL1, ADAM12, LRRD1, SOX5, CHL1, HCK, PPP1R15A, LRMDA, SLCO4C1, ZBTB16, PYHIN1, DUSP4, KIRREL3, HSPA8, CHAD, CA2, CFP, LYAR, NRCAM, MAFB, CCR1, DUSP1, LY96, WDFY4, LGALS9, IL26, FOXD1, TBX21, EPHB1, NKG7, PELI1, TLL2, ALAS2
Column: mmc3.xlsx-6-TemTrmcytotoxic_vsSCs-Unnamed_1

Paper: PMC12629823 (part 2 of 10)
